Gene lists read by software from the paper's tables and supplementary files (Rummagene). Names were converted to human gene symbols, whatever the organism studied; row order is not kept.

Genes (14): CRNKL1, LUC7L2, PRPF3, RBM39, SFPQ, SLU7, SRSF1, SRSF10, SRSF3, SRSF4, SRSF5, SRSF8, SYF2, TRA2B
Column: 18_2026_6411_MOESM1_ESM.csv--SF

Genes (39): AAR2, C1QBP, CRNKL1, ISY1, LUC7L2, LUC7L3, PRPF3, PRPF4, PRPF8, PUF60, RBM39, RP9, SF1, SF3A1, SF3A2, SF3A3, SF3B1, SF3B2, SF3B3, SF3B4, SF3B5, SF3B6, SFPQ, SFSWAP, SLU7, SRSF1, SRSF10, SRSF11, SRSF12, SRSF3, SRSF4, SRSF5, SRSF6, SRSF7, SRSF8, SYF2, TRA2B, U2AF1, U2AF2
Column: 18_2026_6411_MOESM2_ESM.csv--SF

Genes (47): AAR2, C1QBP, CENATAC, CRNKL1, ESS2, ISY1, KHDC4, LOC124905947, LUC7L2, LUC7L3, PRPF3, PRPF4, PRPF8, PUF60, RBM39, RP9, SF1, SF3A1, SF3A2, SF3A3, SF3B1, SF3B2, SF3B3, SF3B4, SF3B5, SF3B6, SFPQ, SFSWAP, SLU7, SRSF1, SRSF10, SRSF11, SRSF12, SRSF2, SRSF3, SRSF4, SRSF5, SRSF6, SRSF7, SRSF8, SRSF9, SYF2, TRA2B, U2AF1, U2AF2, YJU2, YJU2B
Column: 18_2026_6411_MOESM5_ESM.csv--Gene_Symbol

Paper: PMC13793498
